Paper: PMC7988646
Source: Rummagene, which extracts columns of genes from supplementary tables. Genes are given as human symbols even where the study used another organism, and not in the table's order.

Column: 12885_2021_7957_MOESM1_ESM.docx-1-Gene
Caption: at the New York Blood Center animal facility. Animals were housed in groups of **3**  Additional file 1 Table S1: Summary of patient clinical data used for FOXD1 immunohistochemistry analysis. Table S2: Primers used for FOXD1 genotyping and off-target analysis. * Blue indicates primers used for sequencing mismatch region. ** Red bases indicate mismatches from FOXD1. Table S3: Primers for reference genes, FOXD1 targets, and mitochondrial metabolism components. Table S4: Nuclear morphology analysis of 786-O and 786-OFOXD1null. *Immunocytochemistry analysis of cells in different phases of the cell cycle after low density plating, based on nuclear and actin morphologies and localization. Percentage values are based on analysis of 100 cells per group across several fields. **Defects panel indicates collection of possible mitotic defects including lack of chromosome condensation (prophase), loss of spindle polarity (metaphase/anaphase), incomplete sister chromosome separation (cytokinesis), and death of daughter cell (post-mitosis G1). Figure S1: FOXD1 grade and stage analyses. (A) FOXD1 expression level comparisons at different ccRCC tumor grades based on transcriptome data from The Cancer Genome Atlas (B) FOXD1 expression level comparisons at different ccRCC tumor stages based on transcriptome data from The Cancer Genome Atlas. (C-D) Kaplan-Meier survival analyses for ccRCC patients with high versus low tumor expression of FOXD1, analyzed based of tumor stage. *p < 0.05. Figure S2: FOXD1 antibody validation. (A-B) TSA amplification staining for FOXD1 (green) on E12.5 mouse kidneys on normal and FOXD1-null backgrounds. Nuclei counterstained with DAPI (blue), (C-D) Immunohistochemistry staining of adult human kidney tissue (C) and FOXD1-null E12.5 mouse kidney (D). Figure S3: FOXD1 qPCR reference gene selection. (A) Stability scores generated by comparing candidate reference gene assays (Table S3) on equivalent mRNA quantities of 786-O versus 786-OFOXD1null analyzed using the BioRad Reference Gene Selector Tool. Colors of bars denote genes that are over (green) or under the acceptable stability threshold between samples. (B-D) Standard curves for reference genes selected for this study. Figure S4: FOXD1-null cells difficulty in tumor establishment. (A) Xenograft of 786-O and 786-OFOXD1null into flanks of 6-week old NCG mice. Red dotted line outlines tumors. Resected tumors from shown mice are shown in right-hand corner of image (B) Xenograft growth rate analysis. Figure S5: Histone H3 phosphorylation analysis. (A-B) Full membranes used for Western Blot analysis, with proteins visualized using the Bio-Rad Stain-Free gel system. Protein loading was quantified in each lane for normalization. (C-F) Full protein blots for histone H3 and phosphorylated histone H3 (Ser10) of synchronized 786-O and 786-OFOXD1null cells at designated time points after release from thymidine block. Blue boxes indicate areas used for quantification. (G) Densitometry analysis (Ser [...]
Genes (5): CCR3 FOXD1 KCNMB2 KIAA0930 PRMT3
